Gene lists read by software from the paper's tables and supplementary files (Rummagene). Names were converted to human gene symbols, whatever the organism studied; row order is not kept.

Genes (105): A2ML1, ADAMTS19, ADAMTS9, ADM, ADM2, AMN, AOC1, APOE, ATP6V1B1, AZGP1, BMP2, C22orf42, C2CD4B, C2orf72, CACNA1E, CACNA1H, CCL18, CD109, CD163, CD207, CDC42EP5, CEACAM4, CHPF, CLEC4E, CLEC4F, CNTD1, COMTD1, CXCL14, CXCL2, CXCL3, CYP27B1, DNAJC12, DNASE1L3, DPYSL3, DUSP2, ELFN2, ENTPD2, ENTPD8, EPHX4, FAM177B, FGFBP1, FKBP5, FUT3, GP2, GPNMB, GPR153, HLA-DQB2, HSPB8, IGFBP6, IHH, IL18R1, IL1R2, IL33R, IRS4, ITIH6, JCAD, KCNA1, KLRG2, KRT6A, LDLRAD2, LHX6, LY6K, MME, MSLN, MUC5AC, MUC6, MYLK3, NKX1-2, NOS1, PAX1, PCDHB15, PDE10A, PHACTR3, PLAT, PLEKHN1, PLXNB3, PRKCB, PSCA, PTCHD4, PTPRH, PXDN, PYCR1, RASAL1, RCAN2, ROBO2, SCN1B, SCUBE3, SEMA3B, SERPINB2, SFRP1, SIGLEC10, SLC16A14, SLC24A3, SLC9A3, SLCO1B3, ST8SIA5, SYT8, TINAGL1, TMCC3, TMEM200B, TRIM7, VGLL3, WDR97, WNK4, WNT16
Column: 00354-2023.SUPPLEMENT.xlsx-Tabler_S1-Table_S1

Genes (214): AADAC, ABCA12, ABCB1, ACP5, ADAMTS15, ADAMTSL4, ADAT3, ADGRF5, ADGRG2, ADGRG5, ALOX15B, ANLN, ANXA6, APOBEC3B, ASB2, ATP10B, B3GAT1, B3GNT6, BDNF, BHLHA15, BMAL2, BMP6, BOK, BPIFB2, BTG2, C1QA, C1QB, CA12, CALML3, CAMK4, CCDC85B, CCL5, CCN1, CCR2, CD244, CD3D, CD5, CD52, CDC20B, CEACAM5, CEMIP, CEP55, CH25H, CLCA4, CLEC10A, CNTN4, COCH, COL3A1, COL6A2, CPED1, CTSW, CX3CR1, CYBB, CYP2A6, CYP3A5, DAAM2, DCN, DEFB1, DKK1, DLC1, DNAJC5B, DOK2, DPF1, DSG3, DUSP1, DUSP5, EGR1, EGR2, EPB41L2, EPS8L3, FAM222A, FCER1A, FCGR3A, FLNC, FN1, FNDC10, FOS, FOXA2, FOXM1, FOXN4, FRMD4A, FXYD6, GCNT3, GEM, GGTA1, GPR174, GPR37, GPRIN3, HEMGN, HJURP, HLA-DOA, HLA-DQA1, HMCN2, HS3ST3A1, HSD11B2, HSD17B13, IDO1, IER5L, IGFBPL1, IL1RN, IL20RB, ITGA4, ITK, JAKMIP2, JAML, JCHAIN, KCNA3, KCNJ5, KMO, KRT13, LEPR, LGALS1, LIF, LOXHD1, LRRC63, LST1, LTF, LY6D, LY9, LYPD3, MARCHF1, MARCO, MELK, MESP1, MEX3D, MGP, MMP28, MPEG1, MS4A7, MSR1, MSRB3, MUC12, MX2, MYRF, NCBP2L, NCKAP1L, NETO2, NICOL1, NLRC3, NMNAT2, NMU, NPR3, NR4A1, NR4A2, NR4A3, OAS3, P2RY10, PADI1, PARVG, PBK, PCDHB10, PCDHB16, PCDHB9, PCSK1N, PCSK9, PDE6A, PECAM1, PHLDA2, PIK3CG, PLAG1, PLD4, PRR7, PTHLH, PTPRO, RAB5IF, RASD1, RET, RIPOR3, SCD, SCEL, SCG3, SEMA3E, SERPINB5, SGCE, SKAP1, SLC47A1, SLC5A5, SLC5A7, SMPDL3B, SNTG2, SOCS1, SPARC, SPARCL1, SPN, SPTSSB, SUSD5, SYT13, SYT5, TCN1, TEX55, TFCP2L1, THEMIS, TIPE2, TLL1, TLR10, TMC7, TMC8, TMEM132B, TMEM160, TMEM178B, TNFRSF18, TRPV2, TTN, TWIST1, UBASH3A, UBE2C, UPK1B, VEGFA, WDFY4, WDR72, ZAP70, ZC3H12B, ZNF208, ZNF831
Column: 00354-2023.SUPPLEMENT.xlsx-Table_S2-Table_S2_Genes_that_were_not_affected_by_cell_populations_between_non-COPD_and_sCOPD

Genes (216): AADAC, ABCA12, ABCB1, ACP5, ADAMTS15, ADAMTSL4, ADAT3, ADGRF5, ADGRG2, ADGRG5, ALOX15B, ANLN, ANXA6, APOBEC3B, ASB2, ATP10B, B3GAT1, B3GNT6, BDNF, BHLHA15, BMAL2, BMP6, BOK, BPIFB2, BTG2, C1QA, C1QB, CA12, CALML3, CAMK4, CCDC85B, CCL5, CCN1, CCR2, CD244, CD3D, CD5, CD52, CDC20B, CEACAM5, CEMIP, CEP55, CH25H, CLCA4, CLEC10A, CNTN4, COCH, COL3A1, COL6A2, CPED1, CTSW, CX3CR1, CYBB, CYP2A6, CYP3A5, DAAM2, DCN, DEFB1, DKK1, DLC1, DNAJC5B, DOK2, DPF1, DSG3, DUSP1, DUSP5, EGR1, EGR2, EPB41L2, EPS8L3, FAM222A, FCER1A, FCGR2C, FCGR3A, FLNC, FN1, FNDC10, FOS, FOXA2, FOXM1, FOXN4, FRMD4A, FXYD6, GCNT3, GEM, GGTA1, GPR174, GPR37, GPRIN3, HEMGN, HJURP, HLA-DOA, HLA-DQA1, HMCN2, HS3ST3A1, HSD11B2, HSD17B13, IDO1, IER5L, IGFBPL1, IL1RN, IL20RB, ITGA4, ITK, JAKMIP2, JAML, JCHAIN, KCNA3, KCNJ5, KMO, KRT13, LEPR, LGALS1, LIF, LOXHD1, LRRC63, LST1, LTF, LY6D, LY9, LYPD3, MARCHF1, MARCO, MELK, MESP1, MEX3D, MGP, MMP28, MPEG1, MS4A7, MSR1, MSRB3, MUC12, MX2, MYRF, NCBP2L, NCKAP1L, NCOR2, NETO2, NICOL1, NLRC3, NMNAT2, NMU, NPR3, NR4A1, NR4A2, NR4A3, OAS3, P2RY10, PADI1, PARVG, PBK, PCDHB10, PCDHB16, PCDHB9, PCSK1N, PCSK9, PDE6A, PECAM1, PHLDA2, PIK3CG, PLAG1, PLD4, PRR7, PTHLH, PTPRO, RAB5IF, RASD1, RET, RIPOR3, SCD, SCEL, SCG3, SEMA3E, SERPINB5, SGCE, SKAP1, SLC47A1, SLC5A5, SLC5A7, SMPDL3B, SNTG2, SOCS1, SPARC, SPARCL1, SPN, SPTSSB, SUSD5, SYT13, SYT5, TCN1, TEX55, TFCP2L1, THEMIS, TIPE2, TLL1, TLR10, TMC7, TMC8, TMEM132B, TMEM160, TMEM178B, TNFRSF18, TRPV2, TTN, TWIST1, UBASH3A, UBE2C, UPK1B, VEGFA, WDFY4, WDR72, ZAP70, ZC3H12B, ZNF208, ZNF831
Column: 00354-2023.SUPPLEMENT.xlsx-Table_S2-Unnamed_1

Genes (2321): AAK1, AASDH, ABCA2, ABCA3, ABCB4, ABCB7, ABCB8, ABCC3, ABCC4, ABHD14A, ABHD14B, ABHD8, ABI3BP, ABRAXAS2, ABTB1, ACADS, ACAP1, ACBD4, ACE2, ACLY, ACSF3, ACSL5, ACTN1, ACTR1B, ACVR1C, ACVR2A, ADAM12, ADAM15, ADAM23, ADAMTS18, ADAMTS19, ADAMTS3, ADAMTSL2, ADAMTSL4, ADAP2, ADARB1, ADCK2, ADCK5, ADCY5, ADCY7, ADCYAP1R1, ADGRE2, ADGRG1, ADGRG5, ADGRL1, ADGRL2, ADIRF, ADNP, ADPRHL1, ADSS1, AFF2, AFG2A, AGAP3, AGGF1, AGK, AGPAT2, AGPAT3, AGRN, AGTRAP, AHCYL2, AHDC1, AHNAK2, AIF1, AIM2, AK2, AKAP10, AKAP5, AKIRIN2, AKT1, ALDH1L1, ALDH3B1, ALDOA, ALDOC, ALG12, ALG8, ALK, ALKBH4, ALKBH7, ALOX15, ALOX5, ALOX5AP, ALPK1, ALPL, AMDHD2, AMOTL2, ANAPC1, ANAPC11, ANAPC2, ANAPC7, ANKIB1, ANKMY2, ANKRD12, ANKRD17, ANKRD22, ANKRD36, ANKRD36C, ANKRD9, ANO7, ANP32B, ANPEP, AOAH, AP1G1, AP2A2, AP2B1, AP3B1, AP4B1, AP4M1, APBB1, APBB1IP, APC, APLNR, APOB, APOBEC3G, APOD, APOL1, APOL2, APOL4, APOL6, AQP5, ARAF, ARAP2, ARF1, ARFGAP1, ARFGEF3, ARGLU1, ARHGAP10, ARHGAP12, ARHGAP15, ARHGAP25, ARHGAP28, ARHGAP30, ARHGAP33, ARHGAP40, ARHGAP9, ARHGDIB, ARHGEF10L, ARHGEF16, ARHGEF17, ARHGEF37, ARHGEF6, ARID2, ARID4A, ARID4B, ARL15, ARL2, ARL4C, ARMH3, ARPC2, ARPP21, ARRDC1, ARRDC2, ARRDC3, ARSA, ART3, ARVCF, ASAP3, ASB1, ASCC3, ASH1L, ASL, ASMTL, ASPSCR1, ASTE1, ASXL2, ATAD2B, ATAD3A, ATF6, ATF7IP, ATG4B, ATG9A, ATIC, ATOH8, ATP11B, ATP13A1, ATP13A2, ATP13A4, ATP1A2, ATP2A3, ATP2B1, ATP5F1D, ATP6AP1, ATP6V0A2, ATP6V0E2, ATP6V1B1, ATP6V1B2, ATP6V1C2, ATP8A2, ATRNL1, ATRX, AURKAIP1, AXL, B2M, B3GALT2, B3GAT3, BAD, BAHCC1, BAHD1, BAIAP2, BANK1, BAZ1A, BAZ1B, BBLN, BCAR1, BCAR3, BCAT2, BCL11B, BCL2L1, BCL9, BCL9L, BCR, BDP1, BEND6, BEX3, BIN2, BIN3, BLNK, BLVRB, BMAL1, BMP2K, BMS1, BNIP3, BOC, BOD1L1, BOP1, BORCS8, BPTF, BRAP, BRAT1, BRD10, BRD7, BRF1, BRICD5, BRMS1, BRMS1L, BRWD3, BSG, BTAF1, BTBD10, BTBD2, BTK, BTN2A2, BTN3A1, BTN3A2, BTN3A3, BTNL9, BTRC, C11orf68, C11orf96, C12orf57, C13orf46, C19orf25, C19orf47, C1orf159, C1orf198, C1orf226, C1orf54, C3AR1, C6orf62, C7, C9orf152, CACFD1, CACNA1H, CACNB3, CACNG4, CACTIN, CADPS, CAMK4, CAMSAP3, CAPN15, CARD10, CARD16, CARD19, CARD8, CARMIL2, CARS2, CASKIN2, CASP1, CASP10, CASP4, CASP7, CASP8, CASTOR1, CASZ1, CAVIN1, CAVIN3, CBX7, CCAR1, CCDC102B, CCDC106, CCDC107, CCDC141, CCDC152, CCDC174, CCDC22, CCDC47, CCDC91, CCDC92, CCDC93, CCDC9B, CCL19, CCL2, CCL5, CCN5, CCNB3, CCND2, CCND3, CCNO, CCR1, CCR2, CCR5, CD101, CD151, CD163L1, CD180, CD1D, CD2, CD207, CD209, CD22, CD226, CD244, CD27, CD274, CD276, CD320, CD37, CD3D, CD3E, CD3G, CD48, CD52, CD53, CD6, CD69, CD79A, CD81, CD82, CD83, CD84, CD86, CD8A, CD96, CDC42BPB, CDC42EP1, CDC5L, CDH23, CDIPT, CDK12, CDK13, CDKAL1, CDKN1A, CDKN2AIP, CDPF1, CDV3, CEACAM7, CEMIP2, CENPX, CEP131, CEP135, CEP170B, CEP295, CEP350, CERS5, CFH, CFHR3, CFI, CGAS, CHAD, CHADL, CHAMP1, CHD1, CHD2, CHD5, CHD8, CHEK2, CHERP, CHLSN, CHODL, CHPF, CHPF2, CHST12, CHST15, CHST3, CHST7, CHSY1, CIAO3, CIART, CIC, CILP, CISD3, CKB, CKLF, CLCN7, CLCNKB, CLEC10A, CLIC5, CLNK, CLUH, CMTM4, CMYA5, CNNM3, CNOT12, CNTN1, COA7, COBL, COG5, COIL, COL11A2, COL14A1, COL1A2, COL23A1, COL24A1, COL3A1, COL5A3, COL6A5, COL9A3, COLEC12, COLGALT1, COMMD4, COMP, COMT, COP1, COQ8A, COQ8B, CORIN, CORO1B, CORO6, CORO7, COXFA4L3, CPA3, CPAMD8, CPAP, CPS1, CPTP, CPVL, CRABP1, CRABP2, CRACR2B, CRB3, CREB3L4, CRIP2, CRLF1, CRLF2, CRLF3, CRTC1, CRYBB3, CRYBG3, CSF2RB, CSGALNACT2, CSNK1G3, CSNK2A2, CSNK2A3, CSPG4, CSRNP2, CSRP1, CST3, CTDSP1, CTIF, CTNNBIP1, CTNNBL1, CTSD, CTSK, CTSO, CTU2, CUTC, CWC15, CWC22, CWF19L2, CXCL12, CXCL14, CXCL9, CXCR4, CXCR6, CXXC5, CYB561D2, CYB5D2, CYB5R3, CYBB, CYGB, CYLD, CYP27A1, CYP2A13, CYP2W1, CYP51A1, CYP7B1, CYRIB, CYSLTR1, CYSLTR2, CYSTM1, CYTH4, CYTIP, CYTL1, D2HGDH, DAB2IP, DAG1, DAGLA, DAPK3, DAZAP1, DBN1, DCAF1, DCHS2, DCLK1, DCP1A, DCXR, DDIT4, DDX10, DDX42, DDX46, DDX52, DDX60, DECR2, DEF8, DEGS2, DENND2B, DENND2D, DENND4A, DENND5B, DEPP1, DES, DGAT1, DGCR2, DHCR24, DHX29, DIO2, DIS3, DLG1, DLK2, DLL1, DMPK, DMWD, DNAAF5, DNAJA1, DNAJB12, DNAJB9, DNAJC2, DNAJC25, DNAJC30, DNAJC7, DNASE1L3, DNPH1, DNTTIP2, DOCK10, DOCK2, DOK6, DOK7, DONSON, DOT1L, DPM3, DPT, DSC2, DSCAML1, DTX3L, DUS1L, DUS3L, DUSP8, DVL1, DYNC2I2, E2F3, E4F1, EAF2, ECD, ECH1, ECI1, ECPAS, ECSIT, EDC4, EDEM1, EDRF1, EEA1, EEF1D, EEF2, EEIG1, EEIG2, EFCAB5, EFHD1, EFNA5, EGFLAM, EHD2, EIF1, EIF2AK2, EIF2S2, EIF3A, EIF4A1, EIF4EBP1, EIF5B, ELF1, ELK4, ELMO3, ELN, ELOB, ELOVL4, EMC9, EMD, EML4, ENDOG, ENPEP, ENTPD2, ENTPD6, ENTPD7, EOLA1, EOLA2, EPDR1, EPHA6, EPHB3, EPN1, EPN3, EPSTI1, ERAP1, ERCC6, ERCC6L2, ERF, ERGIC1, ERN2, ERP27, ERP44, ESCO1, ESF1, ESPN, ESR1, ETV5, EVI2A, EVI2B, EXD3, EXOSC4, EXT1, EXT2, EYA3, EYS, F13A1, F2RL2, FAAH2, FAAP100, FAAP20, FADS3, FAF2, FAM107A, FAM111A, FAM131A, FAM174C, FAM234A, FAM50B, FAM53A, FAM53B, FAS, FASN, FASTK, FAT1, FAXDC2, FBRSL1, FBXL22, FBXL8, FBXO10, FBXO31, FBXW7, FCER1A, FCER1G, FCGR2B, FCHO1, FCHSD2, FCMR, FCRL5, FCSK, FERRY3, FEZ2, FGF1, FGF12, FGFRL1, FHIP1B, FHOD1, FIBIN, FIS1, FITM2, FKBP1A, FKBP5, FKBP8, FKTN, FLNA, FLNB, FLNC, FLRT2, FLT3, FMO5, FNBP4, FOS, FOSB, FOXP4, FPR3, FREM1, FRMD4B, FSAF1, FSIP2, FSTL3, FURIN, FUT6, FUT8, FYB1, FYN, FZD7, FZR1, G6PC3, GAA, GAB3, GABRA2, GADD45G, GADD45GIP1, GALNS, GALNT1, GALNT15, GALNT17, GAMT, GANC, GARS1, GAS2L1, GAS6, GBP1, GBP4, GCAT, GCHFR, GCOM1, GCSAM, GET4, GFER, GFI1, GFUS, GGT5, GGT7, GHDC, GIGYF2, GLI2, GLIS2, GMEB1, GMEB2, GMFG, GMPR, GNA11, GNAO1, GNB2, GNL2, GNL3, GNMT, GNPDA1, GNPTAB, GNPTG, GOLGA4, GOLGA5, GOLIM4, GON4L, GORAB, GORASP1, GP2, GPAA1, GPATCH1, GPATCH4, GPATCH8, GPNMB, GPR132, GPR137B, GPR171, GPR183, GPR34, GPR55, GPR65, GPR85, GPRC5C, GPRIN2, GPRIN3, GPS1, GPSM1, GPT, GPX3, GRAMD2A, GRAP2, GREM1, GRHPR, GRIA3, GRIN2B, GRINA, GRIP1, GSAP, GSDMB, GSDMC, GSN, GSTA4, GSTP1, GTF2B, GTF2E1, GTF2E2, GTF2H1, GTF2I, GTF3C3, GTPBP6, GUK1, H1-0, H2AJ, H6PD, HACL2, HAGH, HAP1, HAS2, HAS3, HAUS6, HAVCR2, HCAR2, HCFC1, HCK, HCLS1, HDAC11, HDAC3, HDAC5, HDAC7, HDAC9, HDC, HDX, HEATR5B, HELB, HENMT1, HERC1, HERPUD2, HES6, HGF, HHIP, HID1, HIF3A, HIP1R, HIVEP1, HIVEP2, HLA-DMB, HLA-DPA1, HLA-DPB1, HLA-DRA, HMBOX1, HMCN1, HMG20A, HMGCLL1, HMGN1, HMGN4, HMGXB4, HNRNPD, HOGA1, HOPX, HPGDS, HPS6, HS1BP3, HS6ST3, HSD11B2, HSF1, HSF4, HSP90B1, HSPA13, HSPA1A, HSPB7, HSPG2, HUNK, HUS1, IBA57, ICAM5, ICE1, ID3, IDO1, IDUA, IFI16, IFI44, IFIH1, IFNGR1, IFT43, IGDCC4, IGF2BP3, IGFBP2, IGFBP5, IGSF1, IGSF8, IGSF9B, IKZF1, IKZF3, IL10RA, IL12RB1, IL12RB2, IL17RD, IL18R1, IL1RN, IL21R, IL22RA1, IL2RG, IL32, IL33R, IL7R, IMPA2, IMPDH1, INF2, ING2, ING3, INO80, INO80E, INPP1, INPP5D, INPP5E, INTS1, INTS11, INTS13, INTS7, IQCJ-SCHIP1, IQSEC1, IRAK4, IRF1, IRF2BPL, IRF4, IRF8, ISG20L2, ISYNA1, ITCH, ITGA10, ITGA4, ITGA7, ITGAE, ITGAL, ITGAX, ITGB4, ITGB5, ITGB7, ITIH5, ITK, ITPK1, ITSN2, IWS1, JADE1, JAG2, JAK3, JAKMIP2, JAML, JCHAIN, JMJD4, JMJD7-PLA2G4B, JMJD8, JPH2, JRK, JUN, KANK2, KANK3, KAT5, KAT6A, KBTBD8, KCNA2, KCNA3, KCNAB1, KCNB1, KCNJ15, KCNJ16, KCNJ5, KCNK5, KCNQ1, KCTD16, KDM4B, KDM4C, KDM5A, KDM5B, KEAP1, KEL, KHDRBS2, KIF1C, KIT, KLC1, KLF15, KLF9, KLHL20, KLHL21, KLHL22, KLHL25, KLHL26, KLHL29, KLK11, KLRB1, KLRC1, KMT2A, KNTC1, KPNB1, KRABD2, KRCC1, KRIT1, KRT10, KRT7, KYAT1, L3MBTL3, LAIR1, LAMA2, LAMA5, LAMB2, LAMC3, LAMP3, LAPTM5, LARGE2, LARP7, LAX1, LCK, LCNL1, LCP1, LCP2, LDHD, LDLRAD2, LDOC1, LENG8, LEO1, LFNG, LGI2, LGI4, LGR6, LILRB1, LILRB4, LIMA1, LIMS2, LINS1, LLGL1, LLGL2, LMF1, LMF2, LMOD1, LMTK1, LMTK3, LNX2, LOC122526780, LPXN, LRAT, LRCH4, LRFN5, LRIF1, LRP3, LRP5, LRPAP1, LRRC14, LRRC20, LRRC3, LRRC45, LRRC61, LRRC7, LRRN1, LRTM3, LSG1, LSM12, LSM14B, LSS, LTBP4, LTV1, LUC7L3, LUM, LUZP2, LY6E, LY9, LY96, LYNX1, LZTR1, LZTS2, LZTS3, M6PR, MACO1, MAF, MAFK, MAGIX, MALT1, MAMDC2, MAN1A2, MAN2B2, MAN2C1, MANF, MAP1S, MAP2K3, MAP2K7, MAP3K1, MAP4K1, MAP4K4, MARCHF1, MAST2, MATN2, MAU2, MBD2, MBD3, MBD4, MC1R, MCF2L, MCF2L2, MCIDAS, MCL1, MCPH1, MCRIP1, MCRIP2, MCUB, MDM4, ME2, MED1, MED13, MED15, MED16, MED25, MED29, MED4, MEGF10, MEGF6, MEI1, MESP1, METRN, METTL26, METTL27, METTL8, METTL9, MEX3C, MFGE8, MGA, MGAT4C, MGLL, MGRN1, MIB2, MICALL2, MIDEAS, MIEF2, MIF4GD, MIS18BP1, MITD1, MKNK2, MLLT1, MLLT11, MLPH, MLST8, MLXIP, MLXIPL, MMAA, MMAB, MMEL1, MMP15, MMP28, MNMIP1, MOB2, MOB3C, MOGS, MORC3, MORF4L1, MOSPD3, MPEG1, MPG, MPHOSPH10, MPHOSPH6, MPRIP, MPST, MRC1, MRGPRF, MRM1, MROH1, MRPL32, MRPL34, MRPL53, MRPL55, MS4A2, MS4A4A, MS4A6A, MS4A7, MSANTD3, MSL2, MSLN, MSR1, MSRB1, MST1, MTA1, MTCL2, MTCP1, MTDH, MTERF3, MTHFSD, MTIF2, MTIF3, MTMR1, MTO1, MTPAP, MTRES1, MTRR, MTURN, MUC1, MUC13, MUC5B, MUS81, MVK, MXD3, MXD4, MXRA5, MYCBP2, MYD88, MYG1, MYH9, MYL9, MYLK3, MYO16, MYO1C, MYO1G, MYO3B, MYO5A, MZB1, N4BP2, NAA10, NAA35, NAAA, NAALAD2, NACAD, NACC2, NADK, NAGK, NAGLU, NALF1, NAPRT, NAT10, NAV1, NCAPH2, NCBP1, NCF4, NCKAP1L, NCKAP5, NCKIPSD, NCLN, NCOA1, NCOA3, NCOA7, NCOR1, NCOR2, NDUFA13, NDUFS7, NDUFS8, NDUFV1, NECAB3, NEDD4L, NEIL1, NELFB, NEMF, NF1, NFATC1, NFATC3, NFE2L1, NFE2L2, NFE2L3, NFIC, NFIL3, NFKBIZ, NFYA, NGLY1, NHERF2, NID1, NIF3L1, NINJ1, NIPBL, NISCH, NKD1, NLGN4Y, NLN, NLRC3, NLRP3, NLRX1, NME3, NME4, NOC3L, NOC4L, NOL10, NOL11, NOL8, NOP58, NOXA1, NPAS2, NPAT, NPDC1, NPHP4, NPRL3, NPTX2, NPTXR, NR1D2, NR1H2, NR1H3, NRAS, NRBF2, NRDC, NREP, NRIP1, NRL, NSD1, NSMAF, NSMF, NSRP1, NSUN2, NSUN4, NSUN5, NSUN6, NT5C2, NT5DC3, NTM, NTN1, NUBP2, NUCLEOLIN, NUDCD1, NUDT16L1, NUGGC, NUMA1, NUMBL, NUP153, NUP160, NUP37, NUP98, NVL, OAZ1, OBSL1, OIT3, OLFML2B, OPLAH, ORAI1, ORC2, OSBPL11, OSBPL5, OSMR, OTOGL, OTUB2, OTULINL, OVOL2, OXCT1, OXLD1, P2RX1, P2RY14, P4HA2, P4HTM, PACC1, PACS2, PACSIN2, PAK1, PAK1IP1, PAK4, PALB2, PALM, PALS1, PAM16, PANX2, PAPOLG, PAQR4, PAQR5, PARG, PARN, PARP14, PARP15, PARP2, PARP9, PARVG, PATJ, PATL1, PAXBP1, PAXIP1, PBDC1, PC, PCDH1, PCDHAC2, PCF11, PCIF1, PCK2, PCNX1, PCNX3, PCYT2, PDCD1LG2, PDCD4, PDE3B, PDE4B, PDE4DIP, PDE6D, PDK1, PDK2, PDK4, PDLIM4, PDLIM7, PDS5A, PDXK, PENK, PEPD, PER1, PER3, PEX16, PEX5, PGAP3, PGAP6, PGP, PHACTR3, PHC2, PHETA1, PHF11, PHF14, PHTF2, PI15, PIAS3, PIAS4, PICK1, PIDD1, PIGG, PIGQ, PIGZ, PIK3CG, PIK3R6, PIKFYVE, PIM2, PIM3, PIN1, PIN4, PINK1, PIP5K1C, PITPNC1, PITPNM1, PITPNM3, PKD1, PKIB, PLA2G4C, PLAAT3, PLAGL1, PLCD1, PLCD3, PLCG2, PLCXD2, PLEC, PLEK, PLEKHA2, PLIN4, PLIN5, PLPP2, PLPPR2, PLPPR4, PLRG1, PLXDC1, PLXNA1, PLXNB1, PLXNB2, PLXNB3, PLXNC1, PNCK, PNISR, PNKD, PNN, PNPLA2, PNPLA6, PNPLA7, PODNL1, POGLUT2, POLB, POLD1, POLD2, POLE2, POLR1D, POLR2E, POLR2L, POLR3A, POLR3H, POMGNT2, POMT1, POMT2, POU2F2, PPDPF, PPIG, PPIL4, PPM1D, PPP1R12C, PPP1R14A, PPP1R16A, PPP1R37, PPP2R1A, PPWD1, PRDM1, PRDM16, PRDX6, PRELP, PRKCH, PRKCQ, PRMT7, PRNP, PROSER1, PRP4K, PRPF18, PRPF3, PRPF38A, PRPF38B, PRPF40A, PRR12, PRR14L, PRR15L, PRRC2A, PRRC2C, PRSS8, PRTG, PRUNE2, PRX, PSCA, PSKH1, PSMC6, PSME1, PSME4, PSPC1, PSTPIP2, PTGS2, PTHLH, PTN, PTOV1, PTPN2, PTPN22, PTPN7, PTPN9, PTPRC, PTPRN2, PTPRS, PTPRU, PTTG1IP, PUM3, PUS7, PUSL1, PWWP2B, PWWP3A, PXDN, PXDNL, PXMP4, PXN, PYCR3, PYGB, PYHIN1, QSOX1, QTMAN, QTRT2, R3HDM1, R3HDM2, RAB11B, RAB11FIP3, RAB11FIP5, RAB13, RAB1B, RAB26, RAB30, RAB37, RAB4B, RABEP1, RABEP2, RABL6, RAC3, RAD18, RAD23A, RADIL, RALGAPB, RAP1GAP, RAPGEF5, RARS1, RARS2, RASAL3, RASGRP1, RASSF7, RAVER1, RBBP6, RBBP8, RBBP8NL, RBIS, RBM10, RBM14, RBM17, RBM22, RBM25, RBM26, RBM48, RBMX2, RBP1, RBP5, RC3H2, REEP6, REL, RELL2, REPIN1, RESF1, RETREG1, REV1, REXO1, REXO2, RFC1, RFFL, RFNG, RFX1, RFX5, RFX7, RGS1, RGS10, RGS3, RHBDD2, RHBDD3, RHBDF1, RHEX, RHOB, RHOBTB2, RHOBTB3, RHOC, RHOH, RHOT2, RIC1, RIGI, RILP, RINT1, RIOK1, RIPK2, RMC1, RNASE6, RNF111, RNF122, RNF123, RNF126, RNF149, RNF168, RNF169, RNF185, RNF187, RNF2, RNF213, RNH1, RNPEPL1, ROBO1, ROBO2, RORC, RPAP2, RPH3AL, RPL23, RPL24, RPL26, RPL29, RPL36AL, RPL5, RPL6, RPP25L, RPS19BP1, RPS24, RPS25, RPS27A, RPS4X, RPS6, RPS6KA2, RPS6KC1, RPTOR, RRAGB, RRAS, RSF1, RSKR, RSL1D1, RSRC2, RTCA, RTF1, RTKN2, RTL8C, RTN2, RTN4RL1, RUFY4, RUSC1, RUSC2, RUSF1, RXRA, S100A8, S100A9, SACK1E, SAMD9, SAMD9L, SAMSN1, SAP30, SAPCD2, SASH3, SAT1, SBF1, SCAF1, SCAF11, SCAF8, SCAMP4, SCAND1, SCAP, SCAPER, SCARA3, SCARF2, SCEL, SCGB3A1, SCML4, SCN2A, SCNN1A, SCNN1B, SCNN1D, SCRIB, SCUBE1, SDAD1, SDCCAG8, SDR39U1, SDR42E1, SEC11A, SEC14L2, SEC14L5, SEC16A, SEL1L, SELENBP1, SELENOM, SELENON, SELENOO, SEM1, SEMA3B, SEMA7A, SEPTIN1, SEPTIN6, SERHL2, SERINC2, SERPINB1, SERPINB4, SERPINB9, SETD2, SETD5, SETDB1, SETDB2, SETX, SF3A2, SF3B1, SFMBT2, SFPQ, SFRP2, SFRP4, SFXN5, SGCA, SGIP1, SGMS1, SGSH, SGSM3, SH2D2A, SH2D3A, SH3KBP1, SHARPIN, SHMT1, SHROOM2, SIGLEC6, SIPA1L2, SIPA1L3, SIVA1, SIX2, SKAP1, SLA, SLA2, SLAMF1, SLAMF6, SLAMF7, SLAMF8, SLC10A7, SLC16A14, SLC18A2, SLC19A1, SLC1A5, SLC20A2, SLC22A17, SLC22A23, SLC23A1, SLC24A3, SLC25A1, SLC25A10, SLC25A22, SLC25A25, SLC25A29, SLC25A39, SLC25A4, SLC25A6, SLC26A4, SLC26A7, SLC27A1, SLC27A3, SLC29A1, SLC29A2, SLC2A4RG, SLC2A5, SLC2A8, SLC33A2, SLC35G1, SLC38A10, SLC39A13, SLC43A2, SLC44A1, SLC44A2, SLC45A4, SLC48A1, SLC49A3, SLC4A2, SLC4A3, SLC66A2, SLC67A1, SLC6A1, SLC6A8, SLC6A9, SLC75A1, SLCO1C1, SLCO2B1, SLCO4A1, SLF2, SLFN12, SLFN12L, SLFN5, SLIT1, SLTM, SLX9, SMARCD2, SMC6, SMDT1, SMG1, SMPD1, SMPD4, SMTN, SMYD3, SNAP25, SNAP47, SNAPC2, SNED1, SNTA1, SNW1, SNX16, SNX17, SNX20, SNX21, SNX33, SOD3, SORBS3, SOS2, SOX13, SOX18, SOX4, SP1, SP140, SP140L, SPAST, SPATA25, SPATS2, SPECC1L, SPEG, SPG11, SPHK2, SPN, SPOCK1, SPOCK2, SPPL2B, SPRR3, SPRYD3, SPRYD4, SPSB3, SPTBN4, SREBF2, SRGN, SRPK1, SRPX2, SSBP3, SSBP4, SSH3, SSNA1, STAC3, STAMBP, STAMBPL1, STARD10, STARD5, STARD7, STAT1, STAT4, STK17B, STK25, STK38, STK4, STRN4, STUB1, STX3, STX6, STXBP2, SUB1, SUCNR1, SUMF2, SUN2, SUSD2, SUSD4, SUSD5, SYCP2L, SYCP3, SYDE1, SYNE4, SYNJ1, SYNRG, SYT1, SYT8, SYTL1, TACC2, TACO1, TADA2B, TAF1, TAF11, TAF2, TAF4B, TAF7, TAGAP, TAGLN, TANK, TAOK3, TAP2, TARS3, TASOR2, TBC1D10A, TBC1D10B, TBC1D16, TBC1D24, TBC1D2B, TBCCD1, TBCD, TBK1, TBL3, TBX2, TBXAS1, TCAF2, TCEA2, TCEAL1, TCEAL3, TCEAL4, TCEAL8, TCERG1, TCF12, TCIM, TEC, TECPR1, TECPR2, TEFM, TEKTIP1, TELO2, TENM1, TEPSIN, TESPA1, TET1, TET2, TFCP2L1, TFEB, TFEC, TFRC, TGDS, TGFB1I1, TGFB3, TGFBI, TGFBR3, TGS1, THAP3, THAP4, THEM6, THEMIS, THOC1, THOC2, THOP1, THRA, THY1, TIGD5, TIMM13, TIMM17B, TIMM23, TIMP4, TINAGL1, TIPRL, TJP3, TKFC, TLE2, TLK1, TLK2, TLN1, TLR3, TLR5, TLR7, TM7SF3, TMC8, TMCO6, TMED1, TMEM120A, TMEM129, TMEM134, TMEM150A, TMEM154, TMEM156, TMEM161A, TMEM175, TMEM176A, TMEM177, TMEM184A, TMEM184B, TMEM198, TMEM200A, TMEM201, TMEM204, TMEM238, TMEM25, TMEM26, TMEM61, TMEM8B, TMEM9, TMOD1, TMPRSS11A, TMPRSS11D, TMPRSS11E, TMSB4X, TMT1A, TNC, TNFRSF13C, TNFSF13, TNFSF13B, TNFSF14, TNFSF15, TNRC18, TNS1, TNS2, TNS3, TOB2, TOE1, TOM1, TOP1, TOP2B, TOPBP1, TOPORS, TOR2A, TP53BP2, TP53I13, TPCN1, TPCN2, TPM2, TPMT, TPR, TPRN, TPSAB1, TRA2A, TRABD, TRAF3IP3, TRAF7, TRAFD1, TRAM2, TREM2, TRIB1, TRIM21, TRIM22, TRIM28, TRIM3, TRIM31, TRIM33, TRIM35, TRIM38, TRIM44, TRIM47, TRIM5, TRIM69, TRIOBP, TRIP11, TRMT11, TRMT6, TRMT61A, TRNT1, TRO, TRPM3, TRPM4, TRPM6, TRPS1, TRPT1, TRPV3, TRPV4, TSC2, TSHZ1, TSKU, TSLIG1, TSNARE1, TSPAN4, TSPAN9, TSR3, TST, TSTD1, TSTD2, TTC1, TTC13, TTC17, TTF1, TUBGCP6, TUG1, TUT1, TUT4, TUT7, TWF2, TXLNG, TXNDC5, TYW5, U2SURP, UBALD1, UBASH3A, UBE2G1, UBE2H, UBE2J1, UBE2J2, UBE2Q1, UBE2Z, UBR5, UBTD1, UBXN4, UBXN6, UBXN7, UCK1, UCKL1, UFD1, UGGT1, UGT1A10, UGT1A9, UIMC1, ULK1, UNC13A, UNC13C, UNC45A, UNC45B, UNC93B1, UNG, UPF2, UPF3B, UPK3B, UQCC3, UQCRB, URI1, USH2A, USP37, USP48, USP50, USP7, USP8, UTP14A, UTP14C, UTP18, UTP20, UTP25, UTP3, UTP6, VASH2, VASN, VCAM1, VCAN, VEGFD, VGLL4, VILL, VPS28, VPS37C, VPS45, VPS51, VPS8, VSIG10L, VSIR, VSTM2L, VWA1, VWA2, VWA5A, WAPL, WARS1, WASHC5, WBP1L, WBP2, WDFY4, WDR13, WDR18, WDR3, WDR7, WDR70, WDR81, WDR90, WFIKKN1, WFS1, WIPF1, WIZ, WNT9A, WRN, WSCD2, WTAP, WWP1, WWP2, XAB2, XAF1, XKRX, XRCC3, XRN1, XRN2, XYLT2, YDJC, YIPF2, YLPM1, YPEL1, YTHDC1, YWHAB, ZBED1, ZBP1, ZBTB1, ZBTB11, ZBTB14, ZBTB16, ZBTB2, ZBTB24, ZBTB35, ZBTB4, ZBTB42, ZBTB45, ZBTB46, ZBTB47, ZBTB48, ZBTB49, ZBTB6, ZBTB7B, ZC3H12D, ZC3H15, ZC3H3, ZC3H7A, ZCCHC7, ZDHHC1, ZDHHC14, ZDHHC8, ZER1, ZFC3H1, ZFHX3, ZFP1, ZFP28, ZFP37, ZFP62, ZFPL1, ZFTRAF1, ZFY, ZFYVE21, ZHX3, ZIK1, ZMYM1, ZMYM4, ZMYM5, ZNF101, ZNF12, ZNF140, ZNF146, ZNF169, ZNF175, ZNF180, ZNF182, ZNF184, ZNF189, ZNF195, ZNF197, ZNF205, ZNF213, ZNF215, ZNF217, ZNF219, ZNF222, ZNF227, ZNF256, ZNF26, ZNF267, ZNF268, ZNF284, ZNF286A, ZNF300, ZNF304, ZNF311, ZNF32, ZNF324, ZNF35, ZNF358, ZNF404, ZNF407, ZNF408, ZNF41, ZNF43, ZNF430, ZNF431, ZNF444, ZNF446, ZNF45, ZNF467, ZNF468, ZNF480, ZNF501, ZNF502, ZNF506, ZNF511, ZNF516, ZNF517, ZNF518B, ZNF519, ZNF524, ZNF530, ZNF543, ZNF544, ZNF550, ZNF558, ZNF561, ZNF567, ZNF574, ZNF576, ZNF583, ZNF598, ZNF613, ZNF614, ZNF616, ZNF621, ZNF623, ZNF628, ZNF638, ZNF649, ZNF658, ZNF696, ZNF703, ZNF707, ZNF721, ZNF75A, ZNF761, ZNF764, ZNF782, ZNF787, ZNF79, ZNF791, ZNF805, ZNF823, ZNF831, ZNF836, ZNF845, ZNF85, ZNF892, ZNF92, ZPR1, ZRSR2, ZSCAN12, ZSCAN18, ZSCAN20, ZSCAN29, ZSCAN30, ZSCAN32, ZSCAN9, ZSWIM6, ZXDC, ZYG11A, ZYX
Column: 00354-2023.SUPPLEMENT.xlsx-Table_S3-Table_S3_Genes_that_were_considered_responsive_after_six_months_of_ICS_usage

Paper: PMC10680034 (part 1 of 2)
